Paper: PMC9982617
Gene lists read by software from the paper's tables and supplementary files (Rummagene). Names were converted to human gene symbols, whatever the organism studied; row order is not kept.

Column: main.nxml--Unnamed_0
Caption: synthesis of cDNA, all real-time PCR reactions to measure the selected cytokines and chemokines (**Table 1**)  Primer used for real time RT-PCRB-actTNFIFNgIL-1betaIDONOD2TLR2TLR3TLR4TLR5TLR6CCL3CXCL9
Genes (10): CCL3, CXCL9, IDO1, NOD2, TLR2, TLR3, TLR4, TLR5, TLR6, TNF
